Gene lists read by software from the paper's tables and supplementary files (Rummagene). Names were converted to human gene symbols, whatever the organism studied; row order is not kept.

Genes (41): HNF4A, HLA-A, APOC3, BLK, MSLN, GCK, FABP2, PCK1, MUC4, HLA-DRB5, CEL, HNF1A, FOXA3, HNF1B, NEUROD1, FOXM1, ABCC8, PAX4, SLC2A2, IRS1, RFX6, INTS14, FOXA2, PKLR, TMEM178B, CLIC6, KLF11, GCG, FOXA1, REG1A, ACSF3, NR5A2, ADA, GCKR, NKX6-1, GLP1R, INS, ARHGEF25, NEUROG3, CYB5R4, HES1
Column: Table_1.xls-resutl2-Gene_refGene
Caption: Click here for additional data file

Genes (49): CYB5R4, CEL, NR5A2, SLC2A2, PCK1, HNF1B, IAPP, NR2F2, IRS1, BLK, GCG, PAX6, KLF11, FABP2, GLP1R, NEUROG3, INS, ISL1, ADA, HES1, HHEX, FOXA3, PAX4, NKX6-1, CRP, FOXA1, REG1A, ONECUT1, APOC3, FOXM1, HNF1A, ABCC8, DPP4, RFX6, FAM167A, PKLR, NKX2-2, PPP1R3B, FOXA2, BMP3, HNF4A, GCKR, PCBD1, APPL1, MNX1, GCK, INS-IGF2, NEUROD1, HNF4G
Column: Table_4.xls-burden-Gene
Caption: Click here for additional data file

Paper: PMC7900535
